Paper: PMC5702214
Source: Rummagene, which extracts columns of genes from supplementary tables. Genes are given as human symbols even where the study used another organism, and not in the table's order.

Column: 12864_2017_4286_MOESM1_ESM.xlsx-confirmed_SV_SJETV027_txt-Genes_Involved
Caption: the somatic variants in that sample as part of the Pediatric Cancer Genome Project [**1**]  List of Somatic Structural Variants Identified in this Sample. This file provides a list of structural variants confirmed in the bulk patient sample, as well as the location, quality, and breakpoint sequence data output by CREST. (XLSX 52 kb)
Genes (15): GRSF1, PAX5, SLX4IP, LARGE1, AUTS2, IGH, BCL2, TRIM24, TRA, TNFRSF1B, AVPR1A, CTCF, DIAPH3, DOCK10, VPREB1
